Paper: PMC12397275
Gene lists read by software from the paper's tables and supplementary files (Rummagene). Names were converted to human gene symbols, whatever the organism studied; row order is not kept.

Column: 41467_2025_63393_MOESM5_ESM.xlsx-PFDN3_KO_vs_WT-Gene_names; 41467_2025_63393_MOESM5_ESM.xlsx-PFDN4_KO_vs_WT-Gene_names; 41467_2025_63393_MOESM8_ESM.xlsx-Fig_4-Unnamed_9
Genes (2480): AAAS AAGAB AAK1 AAMP AAR2 AARS1 AARS2 AASDHPPT AASS AATF ABCB1 ABCB10 ABCD3 ABCE1 ABCF1 ABCF2 ABHD10 ABI2 ABRACL ABRAXAS2 ACAA1 ACAA2 ACACA ACAD9 ACADM ACADSB ACADVL ACAT1 ACAT2 ACBD3 ACBD5 ACIN1 ACLY ACO1 ACO2 ACOT7 ACOX1 ACP1 ACSF3 ACSL3 ACSL4 ACTL6A ACTN1 ACTN4 ACTR10 ACTR1A ACTR1B ACTR2 ACTR3 ACYP1 ADAR ADD1 ADD3 ADH5 ADI1 ADISSP ADK ADNP ADPGK ADRM1 ADSL ADSS2 AFDN AFG2A AFG3L2 AGFG1 AGK AGL AGPAT1 AGPS AHCTF1 AHCY AHNAK AHNAK2 AHSA1 AIFM1 AIMP1 AIMP2 AIP AK1 AK2 AK3 AKAP12 AKAP8L AKR1A1 AKR1B1 AKR7A2 ALCAM ALDH16A1 ALDH18A1 ALDH1A2 ALDH1B1 ALDH2 ALDH3A2 ALDH4A1 ALDH5A1 ALDH6A1 ALDH7A1 ALDH9A1 ALDOA ALKBH5 ALYREF ANAPC1 ANAPC5 ANAPC7 ANK3 ANKFY1 ANKHD1 ANKRD28 ANP32A ANP32B ANP32E ANXA1 ANXA11 ANXA3 ANXA4 ANXA5 ANXA6 ANXA7 AP1B1 AP1G1 AP1M1 AP2A1 AP2A2 AP2B1 AP2M1 AP3B1 AP3D1 AP3M1 AP3S1 APEH APEX1 API5 APMAP APP APRT AQR ARCN1 ARF4 ARF5 ARF6 ARFGAP1 ARFGAP2 ARHGDIA ARHGEF1 ARHGEF2 ARID1A ARIH1 ARIH2 ARL1 ARL2 ARL3 ARMC6 ARMC9 ARPC1A ARPC1B ARPC2 ARPC3 ARPC4 ARPC5 ARPC5L ASCC2 ASCC3 ASF1A ASNS ASPH ASPSCR1 ATAD1 ATAD3A ATIC ATL1 ATL2 ATP13A1 ATP1A1 ATP1B1 ATP1B3 ATP2A2 ATP2B1 ATP5F1A ATP5F1B ATP5F1C ATP5F1D ATP5ME ATP5MF ATP5MG ATP5MK ATP5PB ATP5PD ATP5PO ATP6AP1 ATP6V0D1 ATP6V1A ATP6V1B2 ATP6V1C1 ATP6V1E1 ATP6V1F ATP6V1H ATPAF2 ATXN10 ATXN2 ATXN2L AURKB BABAM2 BAG2 BAG5 BAG6 BAIAP2L1 BANF1 BASP1 BAZ1A BAZ1B BCAT2 BCCIP BCKDHB BCLAF1 BCS1L BDH2 BID BIRC6 BLMH BLVRA BLVRB BMS1 BOLA2 BOP1 BPNT1 BPNT2 BPTF BRAT1 BRCC3 BRD2 BRD4 BRI3BP BRIX1 BROX BTAF1 BTF3 BTF3L4 BUB3 BYSL BZW1 BZW2 C12orf57 C19orf47 C1QBP C1orf35 C5orf22 CA2 CA8 CAB39 CACYBP CAD CADM1 CALD1 CALR CALU CAMK1 CAMK2D CAND1 CAND2 CANX CAP1 CAP2 CAPN1 CAPN2 CAPNS1 CAPRIN1 CAPZA1 CAPZA2 CAPZB CARHSP1 CARM1 CARS1 CASK CASP7 CAST CAT CBR1 CBR3 CBS CBX1 CBX3 CBX5 CC2D1A CCAR1 CCAR2 CCDC124 CCDC22 CCDC47 CCNK CCT2 CCT3 CCT4 CCT5 CCT6A CCT7 CCT8 CD276 CD2AP CD2BP2 CD81 CDC123 CDC16 CDC23 CDC27 CDC37 CDC42 CDC5L CDC73 CDH2 CDK1 CDK5 CDK5RAP3 CDK9 CDKAL1 CDKN2A CDKN2AIP CDS2 CDV3 CEBPZ CELF2 CENPF CENPV CEP131 CEP170 CEP43 CFAP20 CFL1 CFL2 CHAF1A CHAF1B CHCHD3 CHCHD4 CHD1 CHD4 CHD8 CHERP CHMP4B CHORDC1 CHTOP CHUK CIAO1 CIAO2B CIAPIN1 CIRBP CISD2 CIZ1 CKAP4 CKAP5 CKB CKMT1A CLASP1 CLCC1 CLIC1 CLIC4 CLINT1 CLIP1 CLNS1A CLPP CLPTM1 CLPTM1L CLPX CLTA CLTC CLUH CMAS CMPK1 CNBP CNDP2 CNN3 CNOT1 CNOT11 CNOT3 CNP CNPY2 CNPY3 COASY COG3 COG5 COIL COLGALT1 COMMD9 COMT COPA COPB1 COPB2 COPE COPG1 COPG2 COPRS COPS2 COPS3 COPS4 COPS5 COPS6 COPS7A COPS7B COPS8 COPZ1 CORO1B CORO1C CORO7 COX11 COX4I1 COX5A COX6B1 COXFA4 CPD CPNE1 CPNE3 CPOX CPSF1 CPSF2 CPSF3 CPSF6 CPT2 CPVL CREBBP CRK CRKL CRTAP CRYZ CRYZL1 CS CSDE1 CSE1L CSK CSNK2A2 CSNK2B CSRP1 CSRP2 CSTB CSTF2T CSTF3 CTBP1 CTBP2 CTDP1 CTNNA1 CTNNA2 CTNNAL1 CTNNB1 CTNNBL1 CTNND1 CTPS1 CTSA CTSB CTSC CTSD CTSZ CTTN CUL1 CUL2 CUL3 CUL4B CUL5 CUTA CUX1 CWC27 CWF19L1 CXADR CYB5A CYB5B CYB5R1 CYB5R3 CYCS CYFIP1 CYP51A1 CYRIB CZIB DAD1 DAP3 DARS1 DARS2 DAZAP1 DBN1 DBNL DCAF7 DCPH1 DCPS DCTN1 DCTN2 DCTN3 DCTN4 DCUN1D1 DCXR DDAH1 DDAH2 DDB1 DDI2 DDOST DDRGK1 DDX1 DDX17 DDX18 DDX19A DDX20 DDX21 DDX23 DDX24 DDX27 DDX39A DDX39B DDX41 DDX42 DDX46 DDX47 DDX49 DDX5 DDX50 DDX52 DDX54 DDX56 DDX6 DEK DENR DERA DFFA DHCR7 DHFR DHRS7 DHRS7B DHX15 DHX16 DHX29 DHX30 DHX36 DHX38 DHX40 DHX57 DHX8 DHX9 DIAPH1 DICER1 DIMT1 DIP2B DIS3 DKC1 DLAT DLD DLGAP5 DLST DNAAF10 DNAAF5 DNAJA1 DNAJA2 DNAJB1 DNAJB11 DNAJB12 DNAJC10 DNAJC11 DNAJC2 DNAJC21 DNAJC7 DNAJC8 DNAJC9 DNM1L DNM2 DNMT1 DNMT3A DNPEP DNPH1 DNTTIP2 DOCK7 DPCD DPM1 DPP3 DPP9 DPY30 DPYSL2 DPYSL3 DPYSL5 DR1 DRG1 DRG2 DSG2 DSP DST DSTN DTNBP1 DTYMK DUSP3 DUT DYNC1H1 DYNC1I2 DYNC1LI1 DYNC1LI2 DYNC2H1 DYNLT1 EBNA1BP2 ECD ECH1 ECHDC1 ECHS1 ECI1 ECI2 ECPAS EDC3 EDC4 EDF1 EEA1 EEF1A2 EEF1B2 EEF1D EEF1E1 EEF1G EEF2 EEFSEC EFTUD2 EGLN1 EIF1 EIF2A EIF2AK2 EIF2B1 EIF2B2 EIF2B3 EIF2B4 EIF2B5 EIF2D EIF2S1 EIF2S2 EIF3A EIF3B EIF3D EIF3E EIF3F EIF3G EIF3H EIF3I EIF3J EIF3K EIF3L EIF3M EIF4A1 EIF4A2 EIF4A3 EIF4B EIF4E EIF4E2 EIF4G1 EIF4G2 EIF4G3 EIF4H EIF5 EIF5B EIF6 ELAC2 ELAVL1 ELOA ELOB ELOC ELP1 EMC1 EMC2 EMC7 EMD EMG1 EML4 ENAH ENDOD1 ENO1 ENO2 ENOPH1 ENPP1 ENPP4 ENSA EPB41 EPB41L2 EPB41L3 EPCAM EPHA7 EPHX1 EPN1 EPPK1 EPRS1 EPS15 EPS15L1 ERBIN ERGIC1 ERH ERLIN2 ERMP1 ERO1A ERP29 ERP44 ESD ESF1 ESYT1 ETF1 ETFA ETFB ETFDH EWSR1 EXD2 EXOC1 EXOC2 EXOC3 EXOC4 EXOC5 EXOC6 EXOC7 EXOSC10 EXOSC3 EXOSC4 EXOSC6 EXOSC7 EXOSC8 EZR F11R F8A1 FABP5 FADS2 FAF1 FAF2 FAH FAHD1 FAM114A2 FAM120A FANCD2 FANCI FAR1 FARSA FARSB FASN FASTKD2 FASTKD4 FBL FDFT1 FDPS FDXR FEN1 FERMT2 FH FHL1 FIP1L1 FIS1 FKBP10 FKBP15 FKBP1A FKBP3 FKBP4 FKBP5 FKBP8 FLAD1 FLII FLNA FLNB FLNC FLOT1 FLOT2 FMR1 FNTA FSCN1 FTO FTSJ3 FUBP1 FUBP3 FUCA1 FUCA2 FUS FXR1 FXR2 G3BP1 G3BP2 G6PD GAA GABPA GAK GALE GALK1 GALM GALNT2 GANAB GAPDH GAPVD1 GART GATAD2A GATAD2B GBA1 GBF1 GCA GCLC GCLM GCN1 GDI1 GDI2 GEMIN4 GEMIN5 GET3 GET4 GFM1 GFM2 GFPT1 GFUS GGA1 GGA2 GGCT GGH GIGYF2 GINS3 GIPC1 GIT1 GLA GLB1 GLG1 GLMN GLO1 GLOD4 GLRX3 GLRX5 GLS GMDS GMFB GMPPA GMPS GNAI1 GNAI2 GNAI3 GNAS GNB1 GNB2 GNG12 GNL1 GNL2 GNL3 GNPDA1 GNPNAT1 GNS GOLGB1 GOLIM4 GOLM1 GOLPH3 GORASP2 GOT1 GOT2 GPD2 GPHN GPI GPKOW GPS1 GPX1 GRAMD1A GRB2 GRHPR GRIPAP1 GRSF1 GRWD1 GSK3A GSK3B GSPT1 GSR GSS GSTM3 GSTO1 GSTP1 GTF2F1 GTF2I GTF3C1 GTF3C3 GTF3C4 GTF3C5 GTPBP1 GTPBP4 GXYLT1 GYG1 GYS1 H1-0 H1-10 H1-2 H1-4 H4C1 HACD3 HACL2 HADH HADHA HADHB HARS1 HAT1 HAX1 HBS1L HCCS HCFC1 HDAC2 HDDC2 HDGF HDGFL2 HDHD2 HDHD5 HDLBP HEATR1 HEATR3 HEATR5B HEATR6 HEBP1 HEBP2 HECTD1 HECTD3 HELLS HEXA HEXB HEXIM1 HGS HIBADH HIBCH HIF1AN HIGD1A HIGD2A HINT1 HINT2 HK1 HLA-A HLA-B HLA-C HMBS HMGA1 HMGA2 HMGB1 HMGB2 HMGB3 HMGCL HMGCS1 HMGN1 HMOX2 HNRNPA0 HNRNPA2B1 HNRNPA3 HNRNPAB HNRNPC HNRNPD HNRNPDL HNRNPF HNRNPH1 HNRNPH3 HNRNPK HNRNPL HNRNPLL HNRNPM HNRNPR HNRNPU HNRNPUL1 HNRNPUL2 HOOK1 HP1BP3 HPRT1 HS1BP3 HS2ST1 HSD17B10 HSD17B12 HSD17B4 HSD17B8 HSDL2 HSP90AA1 HSP90AB1 HSP90B1 HSPA13 HSPA14 HSPA4 HSPA4L HSPA5 HSPA8 HSPA9 HSPB1 HSPBP1 HSPD1 HSPE1 HSPH1 HTATSF1 HTRA2 HTT HUWE1 HYOU1 IAH1 IARS1 IARS2 IBA57 IDE IDH1 IDH2 IDH3A IDH3B IDH3G IDI1 IFI16 IFIT5 IFT25 IFT27 IGBP1 IGF2BP1 IGF2BP2 IGF2BP3 IGF2R IK IKBIP ILF2 ILF3 ILKAP IMMT IMP3 IMPA1 IMPDH1 IMPDH2 INF2 INTS3 IPO11 IPO4 IPO5 IPO7 IPO8 IPO9 IQGAP1 IQGAP2 IQGAP3 IRF2BP1 IRF2BP2 IRF2BPL IRGQ IRS4 ISOC1 ISOC2 IST1 ISYNA1 ITGA5 ITGA6 ITGAV ITGB1 ITPA IVD IWS1 JMJD6 JPT1 JUP KARS1 KAT7 KCTD12 KDM1A KDM3B KHDRBS1 KHSRP KIAA2013 KIF11 KIF1A KIF23 KIF2A KIF2C KIF4A KIF5B KIFBP KIFC1 KLC1 KLC2 KLC4 KNOP1 KPNA1 KPNA2 KPNA3 KPNA4 KPNB1 KRI1 KRT18 KTN1 KYAT3 L2HGDH LAMB1 LAMC1 LAMP1 LAMP2 LAMTOR1 LAMTOR5 LANCL1 LANCL2 LAP3 LARP1 LARP4 LARP7 LARS1 LAS1L LASP1 LBR LCP1 LDHA LDHB LEMD2 LEMD3 LETM1 LGALS3 LGALS3BP LIG1 LIG3 LIMA1 LIN28B LLGL1 LMAN1 LMAN2 LMF2 LMNA LMNB1 LMNB2 LONP1 LPCAT1 LRBA LRPPRC LRRC1 LRRC40 LRRC41 LRRC47 LRRC57 LRRC59 LRRFIP1 LRWD1 LSM12 LSM14A LSM2 LSM8 LSR LSS LTA4H LTN1 LTV1 LUC7L LUC7L2 LUC7L3 LYAR MACF1 MACROH2A1 MACROH2A2 MAEA MAGED2 MAK16 MALT1 MAN2B1 MANF MAP1B MAP1S MAP2K1 MAP2K2 MAP2K4 MAP4 MAP7 MAPK1 MAPRE1 MAPRE2 MARCHF5 MARCKS MARCKSL1 MAT2A MAT2B MATR3 MAVS MBD1 MBD3 MBNL1 MBOAT7 MCCC2 MCM2 MCM3 MCM4 MCM5 MCM6 MCM7 MCMBP MCTS1 MDC1 MDH1 MDH2 MDN1 ME1 ME2 MECP2 MED23 MESD METAP1 METAP2 METTL1 METTL13 MFAP1 MGST3 MIA3 MIEN1 MIF MINPP1 MKI67 MLEC MLLT11 MMAB MMS19 MMUT MNAT1 MOB4 MOGS MON2 MORF4L1 MOV10 MPDU1 MPG MPHOSPH10 MPI MPP1 MPST MRE11 MRI1 MRPL1 MRPL10 MRPL12 MRPL19 MRPL23 MRPL28 MRPL37 MRPL38 MRPL39 MRPL4 MRPL44 MRPL46 MRPL49 MRPL58 MRPL9 MRPS22 MRPS23 MRPS27 MRPS30 MRPS31 MRPS35 MRPS9 MRTO4 MSH2 MSH3 MSH6 MSI1 MSI2 MSN MT-CO2 MTA1 MTA2 MTAP MTCH2 MTDH MTHFD1 MTHFD1L MTHFD2 MTOR MTPN MTREX MTX1 MTX2 MVK MXRA7 MYBBP1A MYDGF MYEF2 MYG1 MYH10 MYH14 MYH9 MYL6 MYO1B MYO1C MYO1D MYO5A MYO6 NAA10 NAA15 NAA25 NAA50 NACA NACC1 NADK2 NAE1 NAF1 NAGK NAGLU NAMPT NANS NAP1L1 NAP1L4 NAPA NAPG NAPRT NARS1 NASP NAT10 NAXE NCAM1 NCAPD2 NCAPD3 NCAPG NCAPG2 NCAPH NCBP1 NCBP3 NCDN NCKAP1 NCLN NCSTN NDC80 NDRG3 NDUFA10 NDUFA12 NDUFA13 NDUFA5 NDUFA8 NDUFA9 NDUFAF3 NDUFB10 NDUFS1 NDUFS2 NDUFS3 NDUFS6 NDUFS7 NDUFS8 NDUFV1 NDUFV2 NEDD1 NEDD4L NEDD8 NEK9 NELFA NELFB NEMF NEU1 NF1 NFU1 NGDN NHERF1 NHLRC2 NHP2 NIBAN1 NIFK NIP7 NIPBL NIPSNAP1 NIT2 NLE1 NME1 NME3 NMT1 NNT NOC2L NOC3L NOL10 NOL11 NOL6 NOL7 NOL9 NOLC1 NONO NOP14 NOP2 NOP53 NOP56 NOP58 NOSIP NPC2 NPEPPS NPLOC4 NPM1 NPM3 NRBP1 NRDC NRP1 NSA2 NSDHL NSF NSFL1C NSUN2 NT5C NT5DC1 NTMT1 NTPCR NUBP1 NUBP2 NUCB1 NUCKS1 NUCLEOLIN NUDC NUDCD2 NUDT1 NUDT19 NUDT21 NUDT5 NUF2 NUFIP2 NUMA1 NUP107 NUP133 NUP153 NUP155 NUP160 NUP188 NUP205 NUP210 NUP214 NUP35 NUP37 NUP43 NUP50 NUP54 NUP58 NUP62 NUP85 NUP88 NUP93 NUP98 NUSAP1 NUTF2 NVL NXF1 NXN OAT OCIAD1 OCIAD2 OCLN OGA OGDH OGFOD1 OGFR OGT OLA1 OPA1 OPTN ORC2 ORC3 ORC5 OSBP OSBPL8 OSBPL9 OTUB1 OTUD6B OVCA2 OXCT1 OXSR1 P3H1 P3H3 P4HA1 P4HA2 P4HB PA2G4 PABPC1 PABPC4 PABPN1 PACSIN2 PAF1 PAFAH1B1 PAFAH1B2 PAFAH1B3 PAICS PAIP1 PAK1 PAK4 PANK4 PAPOLA PAPSS1 PAPSS2 PARK7 PARN PARP1 PARVA PAWR PBDC1 PBK PCBP1 PCBP2 PCID2 PCK2 PCM1 PCMT1 PCNA PCNP PCYOX1 PCYT2 PDAP1 PDCD11 PDCD2L PDCD4 PDCD5 PDCD6 PDCD6IP PDCL3 PDE12 PDHA1 PDHB PDIA3 PDIA4 PDIA6 PDK3 PDLIM1 PDLIM3 PDLIM5 PDS5A PDS5B PDXDC1 PDXK PEA15 PEBP1 PEF1 PEG10 PELO PELP1 PEPD PES1 PEX14 PFAS PFDN1 PFDN2 PFDN4 PFDN5 PFDN6 PFKL PFKM PFKP PFN1 PFN2 PGAM1 PGAM5 PGD PGK1 PGLS PGM1 PGM2 PGM3 PGP PGRMC1 PGRMC2 PHB1 PHB2 PHF2 PHF5A PHF6 PHGDH PHIP PHPT1 PI4KA PICALM PIGT PIH1D1 PIN1 PIN4 PIR PITHD1 PITPNA PITPNB PITRM1 PKM PKN1 PKN2 PKP2 PLAA PLBD2 PLCG1 PLD3 PLEC PLEKHH1 PLIN3 PLK1 PLOD1 PLOD2 PLP2 PLRG1 PLS1 PLS3 PLXNB2 PM20D2 PMM2 PMPCA PMPCB PMVK PNN PNO1 PNP PNPT1 POLA1 POLA2 POLD1 POLD2 POLD3 POLDIP2 POLDIP3 POLR1A POLR1C POLR1G POLR2A POLR2B POLR2C POLR2D POLR2E POLR2G POLR2H POLR3C POLR3D POLRMT POR PPA1 PPA2 PPAN PPAT PPIA PPIB PPID PPIE PPIG PPIH PPIL4 PPM1G PPME1 PPOX PPP1CA PPP1CB PPP1CC PPP1R10 PPP1R12A PPP1R14B PPP1R14C PPP1R7 PPP1R8 PPP2R1A PPP2R1B PPP2R2A PPP2R5D PPP2R5E PPP4R1 PPP4R3A PPP5C PPP6C PPP6R1 PPP6R3 PPWD1 PQBP1 PRCC PRDX1 PRDX2 PRDX3 PRDX4 PRDX5 PRDX6 PREB PREP PRIM1 PRIM2 PRKAA1 PRKACA PRKAG1 PRKAR1A PRKAR2A PRKCSH PRKDC PRKRA PRMT1 PRMT5 PRP4K PRPF19 PRPF3 PRPF31 PRPF4 PRPF40A PRPF6 PRPF8 PRPS1 PRPS2 PRPSAP1 PRPSAP2 PRRC2A PRRC2C PRXL2A PSAP PSAT1 PSIP1 PSMA1 PSMA2 PSMA3 PSMA4 PSMA5 PSMA6 PSMB1 PSMB2 PSMB3 PSMB4 PSMB5 PSMB6 PSMB7 PSMC1 PSMC2 PSMC3 PSMC4 PSMC5 PSMC6 PSMD1 PSMD10 PSMD11 PSMD12 PSMD13 PSMD14 PSMD2 PSMD3 PSMD4 PSMD5 PSMD6 PSMD7 PSMD8 PSME1 PSME2 PSME3 PSME4 PSMF1 PSMG1 PSMG2 PSPC1 PTBP1 PTCD3 PTDSS1 PTGES3 PTK7 PTMA PTPA PTPN11 PTPN22 PTRH2 PUF60 PUM2 PUM3 PURA PURB PUS7 PWP1 PWP2 PYCR2 PYGB PYGL PYM1 QKI QNG1 QSOX2 QTRT1 RAB10 RAB14 RAB18 RAB21 RAB23 RAB2A RAB32 RAB35 RAB3GAP1 RAB3GAP2 RAB5B RAB5C RAB7A RAB8A RAB9A RABEP1 RABGGTA RABL6 RACGAP1 RACK1 RAD21 RAD23A RAD23B RAD50 RAI14 RALA RALY RAN RANBP1 RANBP2 RANBP3 RANBP9 RANGAP1 RAP1GDS1 RARS1 RAVER1 RBBP4 RBBP7 RBM10 RBM12 RBM12B RBM14 RBM15 RBM17 RBM22 RBM25 RBM26 RBM27 RBM28 RBM34 RBM39 RBM4 RBM42 RBM8A RBX1 RCC1 RCC2 RCL1 RCN1 RCN2 RCOR1 RDH11 RDX RECQL RELCH REPS1 REXO2 RFC1 RFC2 RFC3 RFC4 RFC5 RHEB RHOA RHOC RHOG RHOT2 RIF1 RIMOC1 RIPK1 RMDN3 RNASEH2A RNASEH2B RNF20 RNF213 RNF214 RNF40 RNGTT RNH1 RNMT RNPEP RO60 ROCK1 ROCK2 RPA1 RPA2 RPA3 RPAP3 RPE RPL10 RPL10A RPL11 RPL12 RPL13 RPL14 RPL15 RPL17 RPL18 RPL18A RPL19 RPL21 RPL22 RPL23 RPL23A RPL24 RPL27 RPL27A RPL28 RPL3 RPL30 RPL31 RPL32 RPL34 RPL35 RPL35A RPL37A RPL38 RPL4 RPL5 RPL6 RPL7 RPL7A RPL7L1 RPL8 RPL9 RPLP1 RPLP2 RPN1 RPN2 RPP30 RPRD1A RPRD1B RPS10 RPS11 RPS12 RPS13 RPS14 RPS15 RPS15A RPS16 RPS17 RPS18 RPS19 RPS2 RPS20 RPS21 RPS23 RPS24 RPS25 RPS27 RPS27L RPS28 RPS3 RPS3A RPS4X RPS5 RPS6 RPS6KA3 RPS7 RPS8 RPS9 RPSA RPTOR RRBP1 RRM1 RRM2 RRP1 RRP12 RRP1B RRP8 RRP9 RRS1 RSF1 RSL1D1 RSPRY1 RSU1 RTCA RTCB RTF2 RTN4 RTRAF RUFY1 RUVBL1 RUVBL2 S100A11 S100A13 SACK1D SAE1 SAFB SAFB2 SAMD4B SAMHD1 SAMM50 SAR1B SARNP SARS2 SART1 SART3 SBDS SBF1 SCAF4 SCAF8 SCAMP2 SCAMP3 SCARB2 SCFD1 SCIN SCML2 SCO2 SCP2 SCPEP1 SCRIB SCRN1 SCYL1 SCYL2 SDCBP SDF2L1 SDF4 SDHA SDR39U1 SDSL SEC13 SEC16A SEC22B SEC23A SEC23B SEC23IP SEC24A SEC24B SEC24C SEC31A SEC61B SEC63 SEH1L SELENOO SENP3 SEPHS1 SEPTIN10 SEPTIN11 SEPTIN6 SEPTIN7 SEPTIN8 SEPTIN9 SERBP1 SERPINB1 SERPINB6 SERPINH1 SETD3 SF1 SF3A1 SF3A2 SF3A3 SF3B1 SF3B2 SF3B3 SF3B4 SF3B6 SFPQ SFXN1 SGPL1 SGTA SH3BGRL SH3BGRL2 SH3BGRL3 SH3GL1 SH3GLB1 SH3GLB2 SHMT1 SHMT2 SHTN1 SIN3A SIRT2 SKIC2 SKIC3 SKIC8 SKP1 SLC12A2 SLC16A1 SLC1A5 SLC25A1 SLC25A10 SLC25A11 SLC25A13 SLC25A24 SLC25A3 SLC25A5 SLC25A6 SLC27A2 SLC27A3 SLC29A1 SLC38A2 SLC3A2 SLFN11 SLIRP SLK SLX9 SMAD2 SMAD4 SMARCA4 SMARCA5 SMARCB1 SMARCC1 SMARCC2 SMARCD1 SMARCE1 SMC1A SMC2 SMC3 SMC4 SMCHD1 SMG9 SMN1 SMNDC1 SMS SMU1 SNAP23 SNAPIN SND1 SNRNP200 SNRNP40 SNRNP70 SNRPA SNRPA1 SNRPB2 SNRPD1 SNRPD2 SNRPD3 SNRPE SNRPF SNU13 SNW1 SNX1 SNX17 SNX2 SNX3 SNX5 SNX6 SNX9 SOD1 SOD2 SON SORD SPAG5 SPAG7 SPAG9 SPART SPATS2L SPC24 SPCS2 SPCS3 SPEN SPR SPTAN1 SPTBN1 SPTBN2 SPTBN5 SPTLC1 SQSTM1 SREK1 SRI SRM SRP14 SRP19 SRP54 SRP68 SRP72 SRPK1 SRPRA SRPRB SRR SRRM1 SRRM2 SRRT SRSF1 SRSF10 SRSF11 SRSF2 SRSF3 SRSF4 SRSF5 SRSF6 SRSF7 SRSF9 SSB SSBP1 SSR1 SSR3 SSR4 SSRP1 SSU72 STAG2 STAM STAMBP STAT1 STAT3 STAU1 STAU2 STIM1 STIP1 STK10 STK24 STK4 STMN1 STOML2 STRAP STRN4 STT3A STUB1 STX18 STX7 STXBP2 STXBP3 SUB1 SUCLA2 SUCLG1 SUCLG2 SUGP2 SUGT1 SUMF2 SUMO1 SUN2 SUPT16H SUPT4H1 SUPT5H SUPT6H SUPV3L1 SURF4 SUZ12 SVIL SYAP1 SYMPK SYNCRIP SYNE2 SYNJ2BP TAB1 TACC3 TACO1 TAF15 TAF4 TAF6 TAGLN2 TALDO1 TARDBP TARS1 TARS2 TASOR TBC1D10B TBC1D15 TBC1D9B TBCA TBCB TBCC TBCD TBCE TBL1XR1 TBL2 TBL3 TCEA1 TCERG1 TCOF1 TCP1 TDRKH TECR TES TEX10 TFCP2 TFG TFRC THOC2 THOC6 THOP1 THRAP3 THUMPD1 TIA1 TIAL1 TIGAR TIMELESS TIMM44 TIMM50 TIPRL TJP1 TJP2 TKFC TKT TLE3 TLN1 TM9SF2 TMED10 TMED7 TMED9 TMEM165 TMEM214 TMEM33 TMEM43 TMEM97 TMOD3 TMPO TMT1A TMUB1 TMX1 TMX2 TMX3 TNPO1 TNPO2 TNPO3 TOE1 TOM1 TOMM20 TOMM22 TOMM34 TOMM40 TOMM70 TOP1 TOP2A TOP2B TOR1A TOR1AIP1 TOX4 TP53 TP53BP1 TPBG TPD52 TPD52L2 TPI1 TPM3 TPP1 TPP2 TPR TPRKB TPT1 TRA2A TRA2B TRAP1 TRAPPC3 TRAPPC5 TRAPPC8 TRIM25 TRIM28 TRIM33 TRIO TRIP12 TRIP13 TRIP6 TRMT1 TRMT10C TRMT1L TSFM TSG101 TSLIG3A TSLIG3B TSN TSNAX TSPAN6 TSR1 TTC1 TTC4 TTK TTLL12 TUBA1C TUBB TUBB6 TUBB8 TUBGCP2 TUFM TWF1 TWF2 TXLNA TXLNG TXN TXN2 TXNDC12 TXNDC17 TXNDC5 TXNL1 TXNRD1 TYMS U2AF2 U2SURP UAP1 UBA1 UBA2 UBA3 UBA6 UBAP2 UBAP2L UBE2A UBE2C UBE2G1 UBE2I UBE2K UBE2L3 UBE2M UBE2N UBE2O UBE2S UBE2V2 UBE3C UBE4B UBLCP1 UBQLN1 UBQLN2 UBQLN4 UBR4 UBR5 UBR7 UBTF UBXN1 UBXN4 UBXN7 UCHL1 UCHL3 UCHL5 UFC1 UFL1 UGDH UGGT1 UGP2 UHRF1 UMPS UNC119B UNC45A UPF1 UQCR10 UQCRC1 UQCRC2 URB1 URI1 UROD USO1 USP10 USP11 USP14 USP15 USP16 USP39 USP48 USP5 USP7 USP9X UTP14A UTP15 UTP18 UTP3 UTP4 UTRN VAPA VAPB VARS1 VAT1 VBP1 VCL VCP VDAC1 VDAC2 VDAC3 VIM VIRMA VPS18 VPS26A VPS29 VPS33A VPS35 VPS45 VPS4B VPS51 VPS53 VRK1 VRK3 VTA1 WAPL WARS1 WASF2 WASHC4 WBP11 WDFY1 WDHD1 WDR1 WDR11 WDR12 WDR18 WDR26 WDR3 WDR36 WDR43 WDR44 WDR5 WDR75 WDR77 WNK1 WRNIP1 WTAP XPNPEP1 XPO1 XPO5 XPO7 XPOT XRCC1 XRCC5 XRCC6 XRN2 YARS1 YARS2 YBX1 YBX3 YES1 YIPF5 YIPF6 YKT6 YLPM1 YME1L1 YTHDC2 YTHDF2 YTHDF3 YWHAB YWHAE YWHAG YWHAH YWHAQ YWHAZ ZC3H11A ZC3H14 ZC3H15 ZC3H18 ZC3H4 ZC3HAV1 ZCCHC3 ZFR ZFYVE16 ZMPSTE24 ZNF292 ZNF326 ZNF428 ZNF598 ZNF638 ZNF711 ZPR1 ZRANB2 ZW10 ZWILCH ZYX ZZEF1

Column: 41467_2025_63393_MOESM8_ESM.xlsx-Supplementary_Fig_12-Unnamed_1
Genes (7): GAPDH IRF3 IRF9 PFDN4 STAT1 STAT2 VBP1
